Paper: PMC8196019
Gene lists read by software from the paper's tables and supplementary files (Rummagene). Names were converted to human gene symbols, whatever the organism studied; row order is not kept.

Column: 41467_2021_23821_MOESM14_ESM.xlsx-Table_S12-Supplementary_Data_12_Comparison_between_QMP_and_ACS_across_sequencing_depths_and_spread_in_microbial_loads
Caption: association between the opportunist taxon and the disease (Supplementary Fig. 9b and Supplementary Data **12**)  Supplementary Data 12
Genes (6): UBA7, DIO3, ACKR2, CENPX, MAB21L3, DIO2
